Paper: PMC2367516
Gene lists read by software from the paper's tables and supplementary files (Rummagene). Names were converted to human gene symbols, whatever the organism studied; row order is not kept.

Column: 1753-6561-1-S1-S93.nxml--Trait; 1753-6561-1-S1-S93.nxml--Unnamed_0
Caption: a third peak between the two peaks that the VC LOD score provided for TM7SF**3**  Exact LOD scores by family at chromosomal locations with the highest overall LOD scoreTraitCHI3L2GSTM1PSPHVAMP8PPATTM7SF3
Genes (6): CHI3L2, GSTM1, PPAT, PSPH, TM7SF3, VAMP8
